Paper: PMC11141935
Gene lists read by software from the paper's tables and supplementary files (Rummagene). Names were converted to human gene symbols, whatever the organism studied; row order is not kept.

Column: jciinsight-9-166402-s105.xlsx-Tabelle1-gene
Genes (576): ABL1, ACTN1, ACTN4, ADAM17, ADAM9, ADORA1, AHR, AIFM1, AKAP1, AKT1, AMOTL2, ANGPTL4, ANXA1, ANXA4, ANXA5, AP1M1, APAF1, APC, API5, APP, ARAF, ARHGDIA, ATG12, ATG5, ATM, ATP2C2, AVEN, AXIN1, AXL, BABAM2, BAD, BAG1, BAG2, BAG3, BAG4, BAG5, BAK1, BARD1, BAX, BBC3, BCAP29, BCAP31, BCAR3, BCL10, BCL2, BCL2A1, BCL2L1, BCL2L10, BCL2L11, BCL2L13, BCL2L2, BCL7C, BCLAF1, BECN1, BEX3, BFAR, BICD2, BID, BIK, BIRC2, BIRC3, BIRC5, BIRC6, BIRC7, BLK, BMF, BMPR1A, BNIP1, BNIP2, BNIP3, BNIP3L, BRAF, BRCA1, BRCA2, BSPRY, BTG1, C1orf210, CAD, CALR, CAPN2, CASP1, CASP10, CASP2, CASP3, CASP4, CASP5, CASP6, CASP7, CASP8, CASP8AP2, CASP9, CBLC, CBX4, CCAR1, CCDC88A, CD14, CD151, CD27, CDC42BPG, CDK5, CDK5R1, CDKN1A, CDKN2A, CDKN2B, CEBPG, CFL1, CFLAR, CHST10, CHUK, CIB1, CKAP2, CLDN4, CLDN7, CLU, CMTM3, CNKSR1, COL4A1, COL4A3, CRADD, CSE1L, CSK, CTNNA1, CTNNAL1, CTNNB1, CTNNBL1, CTSB, CUL1, CUL2, CUL3, CUL4A, CUL5, CYCS, DAD1, DAP, DAP3, DAPK1, DAPK2, DAPK3, DAXX, DDAH2, DDIT3, DDX41, DEDD, DFFA, DFFB, DHCR24, DIABLO, DNAJA3, DNASE2, DNM2, DOCK1, DPF2, DUSP1, DUSP22, DYNLL1, DYRK3, E2F1, EBAG9, EEF1E1, EGF, EGFR, EGLN3, EGR1, EI24, EIF2AK2, ELMO2, ELMO3, ELOVL5, EMP3, EP300, EPHA1, ERBB2, ERCC3, ESPL1, ESRP1, ESRP2, ETS1, F2R, FADD, FAF1, FAIM, FAS, FASLG, FASTKD4, FEM1B, FGF2, FIS1, FLNA, FOS, FOSL1, FOSL2, FOXC1, FOXC2, FOXD1, FOXD2, FOXE1, FOXF1, FOXF2, FOXG1, FOXH1, FOXI1, FOXJ1, FOXM1, FOXO1, FOXO3, FOXO4, FRAT2, FXR1, GADD45A, GADD45B, GDNF, GLO1, GLRX2, GNB4, GRHL2, GSK3B, GSTP1, GULP1, HDAC1, HDAC3, HIP1, HIPK2, HIPK3, HK2, HMGB1, HRAS, HSP90AA1, HSP90AB1, HSPA1A, HSPA1B, HSPA1L, HSPA2, HSPA4, HSPA5, HSPA6, HSPA8, HSPA9, HSPB1, HSPB2, HSPB3, HSPD1, HSPE1, HTATIP2, HTRA2, HYCC1, IAPP, IER3, IGF1, IGF1R, IGF2, IGFBP3, IKBIP, IKBKB, IKBKG, IL10, IL6, ILDR1, ILK, INHA, IP6K2, IRAK1, IRF1, IRF2, IRF3, IRF4, IRF5, IRF6, IRF7, IRS1, IRS2, IRS4, ITGA3, ITGB2, ITGB3BP, JADE1, JUN, KAT2B, KDF1, LEF1, LGALS1, LITAF, LIX1L, LOXL2, LRP12, LTBR, MAGEH1, MALT1, MAP3K11, MAP3K14, MAP3K5, MAP7D1, MAPK1, MAPK15, MAPK8, MAPK8IP2, MARVELD3, MAX, MCL1, MDM2, MDM4, MIF, MMP1, MMP10, MMP11, MMP12, MMP13, MMP14, MMP15, MMP16, MMP17, MMP19, MMP2, MMP20, MMP23B, MMP24, MMP3, MMP7, MMP8, MMP9, MNT, MOAP1, MRPS30, MSN, MST1R, MTCH1, MTOR, MX1, MXD1, MXI1, MYB, MYBL2, MYC, MYD88, MYH9, NAE1, NAIP, NCKAP1, NFKB1, NFKB2, NFKBIA, NFKBIB, NLRC4, NME1, NME3, NME6, NOL3, NOTCH2, NPM1, NR3C1, NRG1, NSMAF, NUAK2, NUDT2, NUP62, OPA1, PAK1, PARP1, PAWR, PDCD10, PDCD11, PDCD2, PDCD4, PDCD5, PDCD6IP, PDCL3, PDGFB, PDPK1, PERP, PFKFB1, PFKFB2, PFKFB3, PFKFB4, PHB1, PHLDA1, PHLPP1, PIK3CG, PIK3R1, PIK3R2, PIM1, PKN2, PLAGL1, PMAIP1, PML, PPM1F, PPP1CA, PPP1R14D, PPP1R15A, PPP2CA, PPP2R1A, PPP2R1B, PPP3CC, PRDX2, PRKAA1, PRKCA, PRKDC, PRRG2, PRSS8, PSEN1, PSEN2, PTEN, PTK2, PTPA, PTPN6, PURA, QKI, RAB25, RABEP1, RAD21, RAF1, RASA1, RASSF5, RB1, RECK, REL, RELA, RELB, RHOB, RHOT1, RHOT2, RIPK1, RIPK2, RNF130, RNF34, RNF7, ROCK1, RPS3A, RPS6KB1, RPS6KB2, RRAGA, RRAGC, RRAS, RTKN, RTN4, RUNX3, RUVBL1, RUVBL2, RYBP, S100A14, SACS, SAP30BP, SART1, SCARB1, SERPINB9, SFN, SGK1, SGPL1, SH3GLB1, SHB, SIAH1, SIAH2, SIPA1, SIRT1, SIVA1, SKP1, SLC25A4, SLC25A6, SLC35B4, SLK, SMAD2, SMAD3, SMAD4, SMAD7, SMNDC1, SNCA, SNRK, SOAT1, SOCS2, SON, SPART, SPINT1, SQSTM1, SRA1, SRC, SRF, ST14, ST3GAL3, STARD13, STAT1, STAT2, STAT3, STAT4, STAT5A, STAT5B, STAT6, STK17A, STK17B, STK3, STK4, SUMO1, SYDE1, TAX1BP1, TFDP1, TFDP2, TGFB1, TGFB2, TGFB3, TGFBR1, TGFBR2, TGFBR3, THBS1, THEM4, TIA1, TIAL1, TJP3, TMBIM6, TMC4, TMEM125, TNF, TNFAIP3, TNFAIP8, TNFRSF10A, TNFRSF10B, TNFRSF10C, TNFRSF10D, TNFRSF12A, TNFRSF1A, TNFRSF1B, TNFRSF21, TNFRSF25, TNFRSF4, TNFRSF8, TNFRSF9, TNFSF10, TNFSF11, TNFSF9, TNIP1, TNIP2, TOP1, TOP2A, TOP2B, TP53, TP53BP2, TP63, TP73, TPD52L2, TPT1, TRADD, TRAF1, TRAF2, TRAF3, TRAF4, TRAF5, TRAF6, TRAP1, TRIB3, TRIO, TRPC1, TRRAP, TSC1, TSC2, TUBB, TXNL1, UBE4B, UNC5B, VCL, VCP, VDAC1, VDAC2, VDAC3, VIM, WNT1, WNT10B, WNT11, WNT2, WNT2B, WNT5A, WNT7A, WNT8B, WT1, XIAP, XPO1, YAP1, YARS1, YES1, YWHAH, YWHAZ

Column: jciinsight-9-166402-s113.xlsx-Figure_1-gene
Genes (54): AP1M1, ATP2C2, BICD2, BSPRY, C1orf210, CBLC, CCDC88A, CDC42BPG, CHST10, CLDN4, CLDN7, CMTM3, CNKSR1, DYRK3, ELMO3, ELOVL5, EMP3, EPHA1, ESRP1, ESRP2, ETS1, GNB4, GRHL2, HYCC1, IKBIP, ILDR1, IRF6, KDF1, LIX1L, LRP12, MAP7D1, MAPK15, MARVELD3, MSN, NR3C1, PPP1R14D, PRRG2, PRSS8, QKI, RAB25, RECK, S100A14, SACS, SLC35B4, SOAT1, SPART, SPINT1, ST14, ST3GAL3, SYDE1, TJP3, TMC4, TMEM125, VIM
